Source: Rummagene, which extracts columns of genes from supplementary tables. Genes are given as human symbols even where the study used another organism, and not in the table's order.

Genes (6): BRAF, BRCA2, GAPDH, MDM2, MMP9, TGFB1
Column: CAS-109-1428.nxml--Gene
Caption: USA according to the manufacturer's instructions. RNA was then quantified by OD 260, and **1**  Primers used in the present studyGAPDHU6BRCA2MMP9TGFB1MDM2BRAFLncRNA RP11‐552M11.4

Paper: PMC5980309
